Gene lists read by software from the paper's tables and supplementary files (Rummagene). Names were converted to human gene symbols, whatever the organism studied; row order is not kept.

Genes (9): KY, OPN3, ENPP3, ADGRG1, NGEF, PODXL, NEU2, FABP5, FLT1
Column: 41598_2017_Article_4178.nxml--Unnamed_0
Caption: DEGs between BD6 and CD6 could be largely distributed into lipogenesis-related genes (n = **2**)  Combination analysis of WGS and RNA-seqPODXLADGRG1KYFABP5FLT1ENPP3OPN3NGEFNEU2

Paper: PMC5476626
